Paper: PMC10879334
Gene lists read by software from the paper's tables and supplementary files (Rummagene). Names were converted to human gene symbols, whatever the organism studied; row order is not kept.

Column: Table_2.docx-0-Marker
Genes (17): CXCR4 PECAM1 MME CD19 FCAR CEACAM8 FCGR1A CD4 SELL CD177 PTPRC IL3RA NCAM1 CD14 FUT4 CD63 CD274
